Paper: PMC2929225
Source: Rummagene, which extracts columns of genes from supplementary tables. Genes are given as human symbols even where the study used another organism, and not in the table's order.

Column: 1423-0127-17-66.nxml--Symbol
Caption: midbrain and determining the homologous human gene name, symbol and accession number (Additional file **1**)  PD candidate genesTspan6UBE2KRPL11RPL36ASMARCA1MARCKSL1ARHGAP24FBXO2DYNLT3CCNISLC25A5PDHA1UCHL1GPRC5APTPRUKLHL13DHRS3NELL2SERPINB6PRPH
Genes (19): ARHGAP24, CCNI, DHRS3, DYNLT3, FBXO2, GPRC5A, KLHL13, MARCKSL1, NELL2, PDHA1, PRPH, PTPRU, RPL11, RPL36A, SERPINB6, SLC25A5, SMARCA1, UBE2K, UCHL1
